Paper: PMC5892697
Source: Rummagene, which extracts columns of genes from supplementary tables. Genes are given as human symbols even where the study used another organism, and not in the table's order.

Column: aging-10-101404-s002.docx-0-Gene_names
Caption: Out of 650 quantified proteins identified by mass spectrometry, 151 proteins showed differential expression (**Supplementary Table 1**)
Genes (143): ACACA, ACTG1, ACTN1, ACTN4, ADAMTS1, AHNAK, ALDOA, ANPEP, ANXA1, ANXA4, ATP1A1, ATP6V1A, BSG, BST1, CACNA2D1, CALD1, CALHM2, CAPN1, CAVIN1, CCDC80, CCN2, CCT8, CD109, CD151, CD248, CD59, CDH11, CDH2, CLIC1, COL12A1, COL6A1, COL6A2, COL6A3, COPB1, CPZ, CS, DDR2, DHX9, DNASE1L1, DPYSL2, EEF2, EGFR, EIF4A1, ENG, ENPP1, EPHA2, FAP, FASN, FAT1, FLNC, FLRT2, FLT1, FN1, G6PD, GNAI2, GPC1, GREM1, HLA-B, HLA-G, HNRNPH1, HSP90AB1, HSPA2, HSPD1, HTRA1, ICAM1, ITGA1, ITGA3, ITGA5, ITGA6, ITGB1, KPNB1, L1CAM, LDHA, LMNA, LNPEP, LRP1, LRRC15, MAP1A, MFGE8, MME, MOXD1, MRC2, MSN, MTHFD1, MXRA5, MYH10, MYLK, MYO1C, MYOF, NRP1, NT5E, P4HB, PC, PDCD1LG2, PDGFRB, PFKP, PHGDH, PIEZO1, PLEC, PLS3, PRDX6, PRKDC, PRNP, PROCR, PTGFRN, PTGS1, PTK7, PTPRG, PTPRM, PVR, RACK1, RPL7, SEMA7A, SERPINE1, SERPINH1, SGCB, SLC12A4, SLC16A3, SLC1A5, SLC25A6, SLC26A2, SLC39A14, SLC3A2, SLC44A1, SLC9A1, SLIT2, SURF4, TARS1, TFRC, TGFBI, THY1, TIMP3, TLN1, TNC, TNFRSF10B, TRHDE, TUBA1B, TUBB, TUBB4B, UBA1, VASN, VIM, YWHAE
